Paper: PMC11862395
Gene lists read by software from the paper's tables and supplementary files (Rummagene). Names were converted to human gene symbols, whatever the organism studied; row order is not kept.

Column: aim-28-63-s001.pdf-0-Gene
Genes (16): ANK3 CRB2 DNAH14 GTF3C2 INPP1 INTS1 ITGA7 MACF1 MUC16 MYH6 NCOA5 NLRC4 PABPC3 SLC25A5 USP6 WASHC2A

Column: aim-28-63-s001.pdf-1-AGAP2
Genes (6): ADAMTS2 CCDC47 LVRN NBPF9 NDUFS2 PABPC3
